Paper: PMC13701973
Gene lists read by software from the paper's tables and supplementary files (Rummagene). Names were converted to human gene symbols, whatever the organism studied; row order is not kept.

Column: v1.xml-Table_1-Targets
Genes (8): CCN4, CSF1R, DPP4, LPAR1, MAPK8, PDE4B, ROCK2, TNIK
